Gene lists read by software from the paper's tables and supplementary files (Rummagene). Names were converted to human gene symbols, whatever the organism studied; row order is not kept.

Genes (51): ABL2, AKT1, APC, ATM, ATR, BRCA1, BRCA2, CDK12, CDK4, CDKN1B, CDKN2A, CTNNB1, DDR2, DNMT3A, DOT1L, EGFR, EPHA3, ERBB3, ERBB4, ETV1, EWSR1, FBXW7, FGFR2, FLT1, HDAC9, HGF, JAK2, KIT, KRAS, MAP2K1, MAP3K4, MAPK8, MED12, MPL, MYC, NF2, NKX2-1, NOTCH1, NOTCH4, NUTM1, PDGFRA, PDGFRB, PIK3CA, PIK3CB, PIK3CD, PTEN, RB1, ROS1, SMARCA4, TMPRSS2, TP53
Column: 41467_2019_11867_MOESM4_ESM.xlsx-LCO_LC_targeted_sequencing_maf-Hugo_Symbol; 41467_2019_11867_MOESM4_ESM.xlsx-LCO_LC_targeted_sequencing_maf-Gene; 41467_2019_11867_MOESM4_ESM.xlsx-LCO_LC_targeted_sequencing_maf-SYMBOL
Caption: study are available from the corresponding author upon request. The source data underlying Figs. **3**  Source Data

Genes (1420): A4GALT, AATF, ABCA2, ABCA8, ABCB1, ABCB10, ABHD4, ABLIM2, ABLIM3, ACACB, ACAN, ACE, ACE2, ACKR1, ACOD1, ACSBG1, ACSM2A, ACSM2B, ACSS1, ACTN2, ACTR1B, ADAM22, ADAM23, ADAMTS12, ADAMTSL3, ADCY3, ADCY8, ADGRB1, ADGRG1, ADGRL3, ADNP2, AEBP1, AFAP1L1, AFF2, AFF3, AGPAT4, AJAP1, AJM1, AKAP6, AKT1, ALDH1L1, ALDOA, ALG10B, ALG8, ALMS1, ALOX5, ALPG, ALS2, ALS2CL, ALYREF, AMER1, AMER2, AMFR, AMIGO3, ANK2, ANKHD1, ANKRD17, ANKRD24, ANKRD52, ANKRD53, ANKRD62, ANKS1B, ANO1, ANTKMT, AOAH, APC, APOA1, APOBEC3B, APOBR, ARAP1, ARAP2, ARAP3, ARHGAP17, ARHGAP21, ARHGAP22, ARHGAP23, ARHGAP32, ARHGAP33, ARHGAP39, ARHGEF28, ARHGEF3, ARHGEF6, ARID1B, ARMCX4, ARNT, ARPP21, ASB16, ASPNAT, ASTE1, ASXL3, ATAD2B, ATN1, ATP10D, ATP11A, ATP13A4, ATP4A, ATP6AP1, ATP9A, ATXN2, ATXN7, AVPR1B, AXL, B2M, B3GNT6, BAAT, BAG6, BBOF1, BBOX1, BCAR1, BCL2L10, BCL9, BCOR, BEND3, BHMT2, BICC1, BIN1, BIRC6, BLM, BLMH, BLTP2, BMPR1B, BNC2, BPHL, BPTF, BRCA1, BRCA2, BRD10, BRINP3, BRS3, BTAF1, BTBD17, BTBD19, BTBD7, BTG3, BTG4, BUD13, C10orf67, C10orf71, C11orf96, C14orf93, C1QL1, C2CD3, C2CD4C, C3orf52, C3orf62, C5, C6orf132, C8B, CA3, CACNA1A, CACNA1D, CACNA1E, CACNA1G, CACNA1S, CADPS, CALCOCO2, CALHM1, CAMKV, CAMSAP1, CAPN13, CAPRIN2, CARD9, CASKIN1, CASP6, CASS4, CC2D2A, CCDC178, CCDC40, CCDC54, CCDC66, CCNB3, CCNY, CD164L2, CD36, CD72, CD99L2, CDC42BPB, CDCA5, CDH18, CDH2, CDH23, CDH24, CDHR3, CDK12, CDK14, CDK15, CDK16, CDK5, CDKN1C, CDR2L, CDX4, CEACAM16, CELF4, CELSR3, CEP120, CEP19, CEP83, CERK, CERKL, CERS5, CERT1, CFAP91, CFB, CFH, CH25H, CHD2, CHD6, CHD7, CHIA, CHL1, CHRFAM7A, CHRNA10, CHRNA7, CHRNB3, CHST1, CHST11, CHST5, CIMIP1, CKAP2L, CLASP1, CLASRP, CLCN6, CLDN17, CLEC4D, CLHC1, CLIC2, CLP1, CLRN1, CLSTN2, CNBD1, CNOT4, CNRIP1, CNTNAP5, COL10A1, COL12A1, COL13A1, COL14A1, COL15A1, COL18A1, COL20A1, COL22A1, COL3A1, COL4A1, COL4A4, COL4A6, COL6A1, COL6A5, COL7A1, CORIN, CORO7, COX8A, CPA4, CPAMD8, CPB1, CPNE7, CPS1, CRACD, CRAMP1, CRYGB, CSAD, CSF1R, CSMD1, CSMD3, CSNK1A1L, CST1, CST5, CTNNA1, CTNNA2, CTNNAL1, CTTNBP2, CUBN, CYBB, CYP39A1, DACH2, DAGLA, DCAF12L1, DCAF8L2, DCHS2, DCSTAMP, DDHD2, DDIT4, DDT, DDX46, DDX56, DDX60L, DEFB112, DENND2A, DENND4C, DENND5A, DES, DGKA, DGKB, DGKZ, DHX36, DIP2B, DIPK1C, DISP3, DLG5, DLL1, DLL4, DLX3, DLX5, DMD, DMPK, DMRTC2, DNAAF5, DNAH1, DNAH11, DNAH14, DNAH17, DNAH3, DNAH5, DNAH6, DNAH7, DNAH8, DNAJB4, DNAJC11, DNAJC2, DNASE1L1, DNHD1, DNM1, DNMT1, DNPEP, DNTT, DOCK10, DOCK2, DOCK8, DOK4, DOLPP1, DOP1B, DPF3, DPH6, DPH7, DPYD, DRC7, DRD4, DRD5, DRG2, DROSHA, DUS3L, DYNC1H1, DYRK2, DYRK3, DZANK1, E4F1, EARS2, EBF1, EBF3, ECE2, ECM2, ECT2L, EDEM1, EEF1A2, EEF2, EEIG2, EGFLAM, EGFR, EGLN1, EHBP1L1, EIF3A, EIF4G2, ELAVL2, ELAVL4, ELFN2, ENPP2, ENPP7, ENTHD1, EP300, EPB41L2, EPB41L3, EPB41L4A, EPHA3, EPRS1, EPS15L1, EPS8L1, EPX, ERICH3, ESCO2, ESPL1, ESPNL, ESRRG, ETS2, EVA1A, EVPLL, EVX2, EXOSC5, EXT2, EXTL1, F5, F8, FAM135B, FAM185A, FAM227A, FAM47C, FAM90A26, FANCA, FANCD2, FASN, FAT1, FAT2, FAXDC2, FBLN2, FBN1, FBXL18, FBXO43, FBXO7, FBXO8, FCRLA, FGF13, FHIP1B, FHIT, FHL1, FHL5, FHOD1, FIMP1, FJX1, FLG2, FLI1, FLII, FLT3, FMN1, FMNL2, FN1, FNIP1, FOXD3, FOXO6, FOXP1, FRAS1, FRMPD1, FSCB, FSHR, FSIP2, FSTL5, FTH1, FURIN, GABRA3, GABRB3, GABRD, GALNT14, GALNT2, GALNT8, GALNTL6, GALR1, GAREM2, GARIN5B, GARRE1, GATA3, GBF1, GCN1, GCSAML, GDF11, GDNF, GEMIN4, GEMIN8, GEN1, GFRA3, GGA1, GGT6, GIMAP5, GIMAP6, GIMAP7, GIPC3, GLB1L2, GLG1, GLI1, GLI2, GLI4, GML, GNS, GOLGA5, GOLGA7B, GOLGA8F, GOPC, GP6, GPA33, GPBP1, GPR158, GPR162, GPR33, GPR37L1, GPR75, GPR84, GPRASP1, GPX4, GPX5, GRB10, GREB1, GRIA4, GRIN2A, GRIN3A, GRK3, GRM1, GRM3, GSTA5, GTPBP3, GUCY1B1, GUCY2C, GUCY2D, H1-10, H1-6, H2BC11, H2BW2, HAO2, HAPSTR1, HAUS7, HBS1L, HCK, HDAC9, HECW1, HEG1, HEPACAM2, HEY2, HHAT, HIC2, HIPK1, HIVEP2, HMCN1, HMCN2, HMGCLL1, HMGXB3, HNRNPH1, HOXA10, HOXA2, HOXB1, HOXB2, HOXB3, HOXC5, HRG, HS3ST5, HSD17B1, HSPA5, HSPA6, HSPA9, HSPBP1, HSPG2, HTR1D, HTR2A, HTT, HUWE1, HYDIN, IDH3G, IDO2, IDUA, IFT81, IGF1, IGSF22, IGSF3, IKBIP, IL18R1, IL1R2, IL1RAPL1, IL21R, IL2RG, IL32, IL7R, ILDR2, IMPG1, INHBA, INO80, INO80E, INPP5B, INSL6, INSRR, INSYN1, INTS1, INTS6L, IQCE, IQGAP2, IRAK1, IRAK2, IRAK3, IRGQ, IRS4, IRX3, ITGA1, ITGA10, ITGA8, ITGAD, ITGAV, ITGAX, ITLN2, ITPKC, ITPR2, ITSN1, JADE3, JAG2, JARID2, JCAD, JSRP1, KANK1, KANK3, KAT7, KBTBD4, KCNA1, KCNA6, KCNA7, KCNIP4, KCNJ10, KCNJ12, KCNJ13, KCNJ3, KCNN3, KCNQ1, KCNQ2, KCTD3, KCTD7, KDM6A, KEAP1, KHNYN, KIAA0513, KIAA0586, KIAA0825, KIAA1210, KIAA1328, KIF13B, KIF25, KIF27, KIF3C, KIF4A, KIF4B, KIF5A, KLF8, KLHL10, KLHL13, KLHL14, KLHL23, KLHL4, KLK10, KMO, KMT2B, KMT2C, KMT5B, KNCN, KNDC1, KNL1, KPLCE, KRT33B, KRT37, KRT38, KRT74, KSR2, L3MBTL1, LAMA3, LAMA5, LAMB1, LANCL3, LARS1, LAT2, LCOR, LCP2, LCTL, LDB3, LEFTY1, LEPR, LGI3, LGR4, LHX3, LIAS, LILRB2, LIN9, LMCD1, LMLN, LMOD3, LMX1A, LONRF2, LOXHD1, LRFN5, LRP1, LRP1B, LRP2, LRP3, LRRC53, LRRC8D, LRRD1, LRRIQ3, LRRTM1, LRRTM2, LRTM2, LSAMP, LSG1, LTBP1, LTBP2, LUZP2, LYNX1, LYPD6B, M1AP, MAB21L3, MACF1, MACROD2, MAG, MAGEA11, MAGEA4, MAGEB10, MAGEB17, MAGEB2, MAGED1, MAGEL2, MALT1, MAML1, MAMLD1, MAN2C1, MAP2, MAP7D3, MAPK4, MAPKBP1, MARK1, MAST1, MASTL, MBD3L3, MC3R, MCM6, MCM9, ME1, ME3, MECOM, MECP2, MED12L, MED13L, MEIS2, MESP2, METRNL, MIB1, MKX, MLEC, MLLT6, MLXIP, MMP1, MMRN1, MMS22L, MPDZ, MPP3, MRPL3, MRPL47, MRPS2, MRPS30, MRPS34, MRS2, MRTFB, MSL1, MSX2, MTCL1, MTCL2, MTF1, MTF2, MTG2, MTMR8, MTR, MTREX, MTUS2, MTX3, MUC16, MUC17, MUC3A, MUC4, MUC5B, MUC6, MUCL3, MVK, MX1, MYBPC1, MYCBP2, MYEOV, MYH14, MYH6, MYLK3, MYO15A, MYO1C, MYO1F, MYO3A, MYO7A, MYO7B, MYOM2, MYT1L, NAGS, NALCN, NALF2, NANP, NAV3, NBN, NCBP2L, NCDN, NCF1, NDNF, NEB, NEDD4, NELFCD, NELL2, NEXMIF, NFE2L2, NFXL1, NGEF, NIPSNAP2, NKX2-4, NLGN3, NLRP1, NLRP13, NLRP3, NLRP4, NLRP7, NLRX1, NMU, NOD1, NOMO1, NOP58, NOS1, NOVA1, NPAP1, NPR1, NR1D1, NRCAM, NRK, NRP2, NRTN, NUP133, NUP160, NUP205, NXPH1, NYNRIN, OBSCN, OBSL1, OGDHL, OLFM2, OLFM4, OMD, OPCML, OPHN1, OPN1LW, OPRM1, OR10G9, OR10X1, OR10Z1, OR13C5, OR14I1, OR2H1, OR2T12, OR2Z1, OR3A1, OR3A2, OR4C12, OR4C15, OR4C46, OR4C5, OR4E2, OR4K1, OR4K5, OR51F2, OR51M1, OR52N1, OR5AC2, OR5AS1, OR5H14, OR5K2, OR5L1, OR6C76, OR6K2, OR6N1, OR8A1, OR8B2, OR8G1, OR9G4, OR9Q1, ORC1, ORC2, OTOGL, OTX2, OXGR1, P2RY8, PACS1, PAN3, PANK2, PAPPA2, PAQR8, PARD3B, PARL, PARP2, PARPBP, PASK, PCARE, PCDH11X, PCDH12, PCDH15, PCDH18, PCDH19, PCDH7, PCDHB14, PCDHB2, PCDHGA2, PCDHGB2, PCID2, PCNX1, PCSK7, PDE10A, PDE1B, PDE3A, PDE4D, PDE4DIP, PDE7B, PDGFA, PDGFRA, PDHA2, PDZD2, PEG3, PER3, PES1, PGAM4, PHF20L1, PIGW, PIK3CA, PIK3CB, PIK3CD, PKDREJ, PKHD1, PKLR, PLCD4, PLD2, PLEKHM3, PLOD2, PLXNB3, PNISR, PNLIP, PNMA5, PNN, PNPLA3, POC1B, POC1B-GALNT4, PODXL2, POFUT2, POLDIP2, POLN, POLQ, POM121L12, POMT2, PORCN, POU6F2, PPID, PPIE, PPIL6, PPP1CC, PPP1R12B, PPP1R3F, PPP2CA, PPP3CC, PPP4R3A, PRDM16, PRDM7, PRG3, PRG4, PRKAB2, PRKCZ, PRKDC, PRM2, PROX1, PRR5L, PRRC2B, PRSS56, PSEN2, PSG7, PSIP1, PSMB6, PSMD5, PSME4, PTBP1, PTCHD1, PTCHD4, PTGFRN, PTGR3, PTPN21, PTPRA, PTPRM, PTPRR, PTPRZ1, PUM1, PVR, PZP, QPCTL, R3HDM2, RAB40C, RABGAP1L, RAD51AP2, RASGRP2, RASL12, RASSF2, RAX2, RB1, RBFA, RBFOX3, RBM10, RBM41, RBMX, RBP1, RCBTB1, RECQL4, RECQL5, REDIC1, RERG, RESF1, RGL1, RGL3, RGS18, RHOB, RIC3, RICTOR, RIMS1, RIMS2, RIPK3, RLIG1, RLIM, RNASE10, RNASEH2B, RNF123, RNF128, RNF213, RNF40, ROBO1, ROBO2, ROBO4, ROCK2, ROS1, RPA4, RPH3A, RPL35A, RPS6KA1, RPS6KA6, RPTOR, RPUSD1, RRAS, RRP12, RS1, RSPH14, RSPH6A, RSPO1, RSPO3, RSU1, RTL4, RTL9, RYR2, RYR3, S1PR1, SACK1G, SALL3, SAP130, SATB1, SAXO1, SBF1, SBK2, SCAF8, SCAND3, SCARF1, SCG2, SCG3, SCN11A, SCN4A, SCN7A, SCN9A, SCRIB, SCUBE1, SCUBE2, SDCBP, SEC16A, SEC24B, SEMA5A, SERPINA10, SERPINA9, SERPINB4, SETBP1, SETD1B, SF3A1, SGCD, SGSM1, SH2D3A, SH2D4B, SH3BP5L, SHANK1, SHISAL2A, SI, SIAE, SIGLEC1, SIGLEC6, SIM1, SIPA1L2, SIRPG, SIRT4, SIX4, SIX5, SKOR2, SLC10A6, SLC15A3, SLC16A7, SLC22A5, SLC25A13, SLC25A16, SLC25A31, SLC2A10, SLC2A3, SLC35E3, SLC35F5, SLC45A2, SLC46A2, SLC4A7, SLC4A8, SLC5A11, SLC5A8, SLC5A9, SLC7A1, SLC7A13, SLC7A2, SLC7A9, SLC9A3, SLC9A6, SLC9B2, SLCO1C1, SLF1, SLF2, SLFN13, SLFNL1, SLIT3, SLITRK1, SLITRK5, SMAD7, SMARCA2, SMARCA4, SMIM10, SMIM23, SMOC2, SMPDL3B, SNAP25, SNAP91, SNTG2, SNX14, SNX2, SOCS3, SOX1, SOX3, SOX30, SPAG16, SPAG17, SPANXC, SPATA31A3, SPATA7, SPEG, SPIC, SPINK2, SPOCK1, SPPL2C, SPRTN, SPRY4, SPSB2, SPTAN1, SPTBN4, SPTBN5, SPTLC3, SRC, SRCIN1, SRPRA, SRRM2, SSX4B, ST6GALNAC3, ST8SIA3, STAB2, STARD9, STAT2, STIL, STIM2, STK31, STMN3, STOM, STOML3, STOX1, SUSD4, SWI5, SWT1, SYDE2, SYNE1, SYNE2, SYNJ1, SYT10, SYT16, SYT4, SYT7, TAAR2, TAF1L, TAF6L, TAOK3, TARS3, TAS2R1, TAS2R16, TAS2R30, TAS2R31, TASP1, TBC1D22B, TBC1D2B, TBC1D8B, TBL1XR1, TBX21, TBX22, TBX3, TBX6, TCEAL6, TCF25, TCHHL1, TCTN2, TCTN3, TDRD9, TEK, TELO2, TENM2, TENT4A, TET3, TEX15, TFAP2B, TGDS, TGM2, TGM3, THAP6, THOC2, THOC5, THRAP3, THY1, TIAM2, TICAM1, TIGAR, TIPARP, TLK2, TLR3, TLR5, TMC2, TMED1, TMEFF1, TMEM117, TMEM127, TMEM131L, TMEM132B, TMEM135, TMEM143, TMEM163, TMEM200A, TMEM200C, TMEM248, TMEM259, TMPRSS13, TMPRSS15, TMPRSS7, TMTC1, TNFAIP6, TNFSF13, TNFSF13B, TNN, TNPO2, TNS3, TNXB, TOGARAM1, TOMM70, TOPBP1, TOR3A, TOX2, TP53, TP53I11, TP53TG3D, TPCN1, TPCN2, TPTE, TRAF5, TRAK2, TRANK1, TRAPPC8, TRERF1, TRIM10, TRIM41, TRIM6-TRIM34, TRIM60, TRIM64B, TRIM71, TRIM77, TRIML1, TRIP6, TRMT1, TRMT10A, TRPC3, TRPC7, TRPM7, TRPS1, TRPV5, TRRAP, TSBP1, TSEN34, TSHZ3, TSLIG3A, TSNARE1, TSPAN17, TSPO2, TSPOAP1, TSR1, TTC14, TTC28, TTLL6, TTN, TUBGCP5, TVP23C, TXK, TXNDC5, TYRP1, TYW2, UBAP2L, UBE2E1, UBE2O, UBFD1, UBN2, UBR4, UFL1, ULK3, UNC80, URB1, USH2A, USO1, USP14, USP17L10, USP17L18, USP26, USP33, USP34, UTP25, UTRN, UTS2, VARS1, VASH1, VIRMA, VLDLR, VN1R4, VPS13A, VPS41, VPS8, VTA1, VWA3A, VWA8, VWC2L, VWF, WAS, WDFY3, WDHD1, WDR17, WDR19, WDR20, WDR36, WDR44, WIF1, WNT5B, WNT8A, WWC2, WWC3, XAGE5, XIRP2, XPNPEP3, XPO4, XPO6, XYLT1, YIPF7, YWHAG, YY2, ZBTB10, ZBTB18, ZBTB33, ZBTB4, ZBTB49, ZBTB7C, ZC3H12B, ZC3H14, ZC3H18, ZFAT, ZFHX4, ZFP14, ZFYVE16, ZIC2, ZIC3, ZMYND11, ZMYND8, ZNF165, ZNF184, ZNF185, ZNF208, ZNF215, ZNF248, ZNF281, ZNF285, ZNF304, ZNF362, ZNF397, ZNF439, ZNF454, ZNF461, ZNF469, ZNF479, ZNF492, ZNF493, ZNF521, ZNF532, ZNF543, ZNF568, ZNF584, ZNF585A, ZNF595, ZNF596, ZNF600, ZNF660, ZNF676, ZNF688, ZNF729, ZNF730, ZNF773, ZNF800, ZNF804B, ZNF81, ZNF816, ZNF827, ZNF831, ZNF99, ZNFX1, ZSCAN10, ZSCAN25, ZSCAN5B, ZWINT
Column: 41467_2019_11867_MOESM4_ESM.xlsx-LCO_Early_Late_5samples_WES_maf-Hugo_Symbol; 41467_2019_11867_MOESM4_ESM.xlsx-LCO_Early_Late_5samples_WES_maf-SYMBOL
Caption: study are available from the corresponding author upon request. The source data underlying Figs. **3**  Source Data

Genes (1407): A4GALT, ABCA2, ABCA8, ABCB1, ABCB10, ABHD4, ABLIM2, ABLIM3, ACACB, ACAN, ACE, ACE2, ACKR1, ACOD1, ACSBG1, ACSM2A, ACSM2B, ACSS1, ACTN2, ACTR1B, ADAM22, ADAM23, ADAMTS12, ADAMTSL3, ADCY3, ADCY8, ADGRB1, ADGRG1, ADGRL3, ADNP2, AEBP1, AFAP1L1, AFF2, AFF3, AGPAT4, AJAP1, AJM1, AKAP6, AKT1, ALDH1L1, ALDOA, ALG10B, ALG8, ALMS1, ALOX5, ALPG, ALS2, ALS2CL, ALYREF, AMER1, AMER2, AMFR, AMIGO3, ANK2, ANKHD1, ANKRD17, ANKRD24, ANKRD52, ANKRD53, ANKRD62, ANKS1B, ANO1, ANTKMT, AOAH, APC, APOA1, APOBEC3B, APOBR, ARAP1, ARAP2, ARAP3, ARHGAP17, ARHGAP21, ARHGAP22, ARHGAP32, ARHGAP33, ARHGAP39, ARHGEF28, ARHGEF3, ARHGEF6, ARID1B, ARMCX4, ARNT, ARPP21, ASB16, ASPNAT, ASTE1, ASXL3, ATAD2B, ATN1, ATP10D, ATP11A, ATP13A4, ATP4A, ATP6AP1, ATP9A, ATXN2, ATXN7, AVPR1B, AXL, B2M, B3GNT6, BAAT, BAG6, BBOF1, BBOX1, BCAR1, BCL2L10, BCL9, BCOR, BEND3, BHMT2, BICC1, BIN1, BIRC6, BLM, BLMH, BLTP2, BMPR1B, BNC2, BPHL, BPTF, BRCA1, BRCA2, BRD10, BRINP3, BRS3, BTAF1, BTBD17, BTBD19, BTBD7, BTG3, BTG4, BUD13, C10orf67, C10orf71, C11orf96, C14orf93, C1QL1, C2CD3, C2CD4C, C3orf52, C3orf62, C5, C6orf132, C8B, CA3, CACNA1A, CACNA1D, CACNA1E, CACNA1G, CACNA1S, CADPS, CALCOCO2, CALHM1, CAMKV, CAMSAP1, CAPN13, CAPRIN2, CARD9, CASKIN1, CASP6, CASS4, CC2D2A, CCDC178, CCDC40, CCDC54, CCDC66, CCNB3, CCNY, CD164L2, CD36, CD72, CD99L2, CDC42BPB, CDCA5, CDH18, CDH2, CDH23, CDH24, CDHR3, CDK12, CDK14, CDK15, CDK16, CDK5, CDKN1C, CDR2L, CDX4, CEACAM16, CELF4, CELSR3, CEP120, CEP19, CEP83, CERK, CERKL, CERS5, CERT1, CFAP91, CFH, CH25H, CHD2, CHD6, CHD7, CHIA, CHL1, CHRFAM7A, CHRNA10, CHRNA7, CHRNB3, CHST1, CHST11, CHST5, CIMIP1, CKAP2L, CLASP1, CLASRP, CLCN6, CLDN17, CLEC4D, CLHC1, CLIC2, CLP1, CLRN1, CLSTN2, CNBD1, CNOT4, CNRIP1, CNTNAP5, COL10A1, COL12A1, COL13A1, COL14A1, COL15A1, COL18A1, COL20A1, COL22A1, COL3A1, COL4A1, COL4A4, COL4A6, COL6A1, COL6A5, COL7A1, CORIN, CORO7, COX8A, CPA4, CPAMD8, CPB1, CPNE7, CPS1, CRACD, CRAMP1, CROCC2, CRYGB, CSAD, CSF1R, CSMD1, CSMD3, CSNK1A1L, CST1, CST5, CTNNA1, CTNNA2, CTNNAL1, CTTNBP2, CUBN, CYBB, CYP39A1, DACH2, DAGLA, DCAF12L1, DCAF8L2, DCHS2, DCSTAMP, DDHD2, DDIT4, DDT, DDX46, DDX56, DDX60L, DEFB112, DENND2A, DENND4C, DENND5A, DES, DGKA, DGKB, DGKZ, DHX36, DIP2B, DIPK1C, DISP3, DLG5, DLL1, DLL4, DLX3, DLX5, DMD, DMPK, DMRTC2, DNAAF5, DNAH1, DNAH11, DNAH14, DNAH17, DNAH3, DNAH5, DNAH6, DNAH7, DNAH8, DNAJB4, DNAJC11, DNAJC2, DNASE1L1, DNHD1, DNM1, DNMT1, DNPEP, DNTT, DOCK10, DOCK2, DOCK8, DOK4, DOLPP1, DOP1B, DPF3, DPH6, DPH7, DPYD, DRC7, DRD4, DRD5, DRG2, DROSHA, DUS3L, DYNC1H1, DYRK2, DYRK3, DZANK1, E4F1, EARS2, EBF1, EBF3, ECE2, ECM2, ECT2L, EDEM1, EEF1A2, EEF2, EEIG2, EGFLAM, EGFR, EGLN1, EHBP1L1, EIF3A, EIF4G2, ELAVL2, ELAVL4, ELFN2, ENPP2, ENPP7, ENTHD1, EP300, EPB41L2, EPB41L3, EPB41L4A, EPHA3, EPRS1, EPS15L1, EPS8L1, EPX, ERICH3, ESCO2, ESPL1, ESPNL, ESRRG, ETS2, EVA1A, EVPLL, EVX2, EXOSC5, EXT2, EXTL1, F5, F8, FAM135B, FAM185A, FAM227A, FAM47C, FAM90A26, FANCA, FANCD2, FASN, FAT1, FAT2, FAXDC2, FBLN2, FBN1, FBXL18, FBXO43, FBXO7, FBXO8, FCRLA, FGF13, FHIP1B, FHIT, FHL1, FHL5, FHOD1, FIMP1, FJX1, FLG2, FLI1, FLII, FLT3, FMN1, FMNL2, FN1, FNIP1, FOXD3, FOXO6, FOXP1, FRAS1, FRMPD1, FSCB, FSHR, FSIP2, FSTL5, FTH1, FURIN, GABRA3, GABRB3, GABRD, GALNT14, GALNT2, GALNT8, GALNTL6, GALR1, GAREM2, GARIN5B, GARRE1, GATA3, GBF1, GCN1, GCSAML, GDF11, GDNF, GEMIN4, GEMIN8, GEN1, GFRA3, GGA1, GGT6, GIMAP5, GIMAP6, GIMAP7, GIPC3, GLB1L2, GLG1, GLI1, GLI2, GLI4, GML, GNS, GOLGA5, GOLGA7B, GOLGA8F, GOPC, GP6, GPA33, GPBP1, GPR158, GPR162, GPR33, GPR37L1, GPR75, GPR84, GPRASP1, GPX4, GPX5, GRB10, GREB1, GRIA4, GRIN2A, GRIN3A, GRK3, GRM1, GRM3, GSTA5, GTPBP3, GUCY1B1, GUCY2C, GUCY2D, H1-10, H1-6, H2BC11, H2BW2, HAO2, HAPSTR1, HAUS7, HBS1L, HCK, HDAC9, HECW1, HEG1, HEPACAM2, HEY2, HHAT, HIC2, HIPK1, HIVEP2, HMCN1, HMCN2, HMGCLL1, HMGXB3, HNRNPH1, HOXA10, HOXA2, HOXB1, HOXB2, HOXB3, HOXC5, HRG, HS3ST5, HSD17B1, HSPA5, HSPA6, HSPA9, HSPBP1, HSPG2, HTR1D, HTR2A, HTT, HUWE1, HYDIN, IDH3G, IDO2, IDUA, IFT81, IGF1, IGSF22, IGSF3, IKBIP, IL18R1, IL1R2, IL1RAPL1, IL21R, IL2RG, IL32, IL7R, ILDR2, IMPG1, INHBA, INO80, INO80E, INPP5B, INSL6, INSRR, INSYN1, INTS1, INTS6L, IQCE, IQGAP2, IRAK1, IRAK2, IRAK3, IRGQ, IRS4, IRX3, ITGA1, ITGA10, ITGA8, ITGAD, ITGAV, ITGAX, ITLN2, ITPKC, ITPR2, ITSN1, JADE3, JAG2, JARID2, JCAD, JSRP1, KANK1, KANK3, KAT7, KBTBD4, KCNA1, KCNA6, KCNA7, KCNIP4, KCNJ10, KCNJ12, KCNJ13, KCNJ3, KCNN3, KCNQ1, KCNQ2, KCTD3, KCTD7, KDM6A, KEAP1, KHNYN, KIAA0513, KIAA0586, KIAA0825, KIAA1210, KIAA1328, KIF13B, KIF25, KIF27, KIF3C, KIF4A, KIF4B, KIF5A, KLF8, KLHL10, KLHL13, KLHL14, KLHL4, KLK10, KMO, KMT2B, KMT2C, KMT5B, KNCN, KNDC1, KNL1, KPLCE, KRT33B, KRT37, KRT38, KRT74, KSR2, L3MBTL1, LAMA3, LAMA5, LAMB1, LANCL3, LARS1, LAT2, LCOR, LCP2, LCTL, LDB3, LEFTY1, LEPR, LGI3, LGR4, LHX3, LIAS, LILRB2, LIN9, LMCD1, LMLN, LMOD3, LMX1A, LONRF2, LOXHD1, LRFN5, LRP1, LRP1B, LRP2, LRP3, LRRC53, LRRC8D, LRRD1, LRRIQ3, LRRTM1, LRRTM2, LRTM2, LSAMP, LSG1, LTBP1, LTBP2, LUZP2, LYNX1, LYPD6B, M1AP, MAB21L3, MACF1, MACROD2, MAG, MAGEA11, MAGEA4, MAGEB10, MAGEB17, MAGEB2, MAGED1, MAGEL2, MAIP1, MALT1, MAML1, MAMLD1, MAN2C1, MAP2, MAP7D3, MAPK4, MAPKBP1, MARCHF6, MARK1, MAST1, MASTL, MBD3L3, MC3R, MCM6, MCM9, ME1, ME3, MECOM, MECP2, MED12L, MED13L, MEIOSIN, MEIS2, MESP2, METRNL, MGAM2, MIB1, MKX, MLEC, MLXIP, MMP1, MMRN1, MMS22L, MPDZ, MPP3, MRPL3, MRPL47, MRPS2, MRPS30, MRPS34, MRS2, MRTFB, MSL1, MSX2, MTCL1, MTCL2, MTF1, MTF2, MTG2, MTMR8, MTR, MTREX, MTUS2, MTX3, MUC16, MUC17, MUC3A, MUC4, MUC5B, MUC6, MUCL3, MVK, MX1, MYBPC1, MYCBP2, MYEOV, MYH14, MYH6, MYLK3, MYO15A, MYO1C, MYO1F, MYO3A, MYO7A, MYO7B, MYOM2, MYT1L, NAGS, NALCN, NALF2, NANP, NAV3, NBN, NCBP2L, NCDN, NCF1, NDNF, NEB, NEDD4, NELFCD, NELL2, NEXMIF, NFE2L2, NFXL1, NGEF, NIPSNAP2, NKX2-4, NLGN3, NLRP1, NLRP13, NLRP3, NLRP4, NLRP7, NLRX1, NMU, NOD1, NOMO1, NOP58, NOS1, NOVA1, NPAP1, NPR1, NR1D1, NRCAM, NRK, NRP2, NRTN, NUP133, NUP160, NUP205, NXPH1, NYNRIN, OBSCN, OBSL1, OGDHL, OLFM2, OLFM4, OMD, OPCML, OPHN1, OPN1LW, OPRM1, OR10G9, OR10Z1, OR14I1, OR2H1, OR2T12, OR2Z1, OR3A1, OR3A2, OR4C12, OR4C15, OR4C46, OR4C5, OR4E2, OR4K1, OR4K5, OR51F2, OR51M1, OR52N1, OR5AC2, OR5AS1, OR5H14, OR5K2, OR6C76, OR6K2, OR6N1, OR8A1, OR8G1, OR9G4, OR9Q1, ORC1, ORC2, OTOGL, OTX2, OXGR1, P2RY8, PACS1, PAN3, PANK2, PAPPA2, PAQR8, PARD3B, PARL, PARP2, PARPBP, PASK, PCARE, PCDH11X, PCDH12, PCDH15, PCDH18, PCDH19, PCDH7, PCDHB14, PCDHB2, PCDHGA2, PCDHGB2, PCID2, PCNX1, PCSK7, PDE10A, PDE1B, PDE3A, PDE4D, PDE4DIP, PDE7B, PDGFA, PDGFRA, PDHA2, PDZD2, PEG3, PER3, PES1, PGAM4, PHF20L1, PIK3CA, PIK3CB, PIK3CD, PKDREJ, PKHD1, PKLR, PLCD4, PLD2, PLEKHM3, PLOD2, PLXNB3, PNISR, PNLIP, PNMA5, PNN, PNPLA3, POC1B, POC1B-GALNT4, PODXL2, POFUT2, POLDIP2, POLN, POLQ, POM121L12, POMT2, PORCN, POU6F2, PPID, PPIE, PPIL6, PPP1CC, PPP1R12B, PPP1R3F, PPP2CA, PPP3CC, PPP4R3A, PRDM16, PRDM7, PRG3, PRG4, PRKAB2, PRKCZ, PRKDC, PRM2, PROX1, PRR5L, PRSS56, PSEN2, PSG7, PSIP1, PSMB6, PSMD5, PSME4, PTBP1, PTCHD1, PTCHD4, PTGFRN, PTGR3, PTPN21, PTPRA, PTPRM, PTPRR, PTPRZ1, PUM1, PVR, PZP, QPCTL, R3HDM2, RAB40C, RABGAP1L, RAD51AP2, RASGRP2, RASL12, RASSF2, RAX2, RB1, RBFA, RBFOX3, RBM10, RBM41, RBMX, RBP1, RCBTB1, RECQL4, RECQL5, REDIC1, RERG, RESF1, RGL1, RGL3, RGS18, RHOB, RIC3, RICTOR, RIMS1, RIMS2, RIPK3, RLIG1, RLIM, RNASE10, RNASEH2B, RNF123, RNF128, RNF213, RNF40, ROBO1, ROBO2, ROBO4, ROCK2, ROS1, RPA4, RPH3A, RPL35A, RPS6KA1, RPS6KA6, RPTOR, RPUSD1, RRAS, RRP12, RS1, RSPH14, RSPH6A, RSPO1, RSPO3, RSU1, RTL4, RTL9, RYR2, RYR3, S1PR1, SACK1G, SALL3, SAP130, SATB1, SAXO1, SBF1, SBK2, SCAF8, SCAND3, SCARF1, SCG2, SCG3, SCN11A, SCN4A, SCN7A, SCN9A, SCRIB, SCUBE1, SCUBE2, SDCBP, SEC16A, SEC24B, SEMA5A, SERPINA10, SERPINA9, SERPINB4, SETBP1, SETD1B, SF3A1, SGCD, SGSM1, SH2D3A, SH2D4B, SH3BP5L, SHANK1, SHISAL2A, SI, SIAE, SIGLEC1, SIGLEC6, SIM1, SIPA1L2, SIRPG, SIRT4, SIX4, SIX5, SKOR2, SLC10A6, SLC15A3, SLC16A7, SLC22A5, SLC25A13, SLC25A16, SLC25A31, SLC2A10, SLC2A3, SLC35E3, SLC35F5, SLC45A2, SLC46A2, SLC4A7, SLC4A8, SLC5A11, SLC5A8, SLC5A9, SLC7A1, SLC7A13, SLC7A2, SLC7A9, SLC9A3, SLC9A6, SLC9B2, SLCO1C1, SLF1, SLF2, SLFN13, SLFNL1, SLIT3, SLITRK1, SLITRK5, SMAD7, SMARCA2, SMARCA4, SMIM10, SMOC2, SMPDL3B, SNAP25, SNAP91, SNTG2, SNX14, SNX2, SOCS3, SOX1, SOX3, SOX30, SPAG16, SPAG17, SPANXC, SPATA7, SPEG, SPIC, SPINK2, SPOCK1, SPPL2C, SPRTN, SPRY4, SPSB2, SPTAN1, SPTBN4, SPTBN5, SPTLC3, SRC, SRPRA, SRRM2, ST6GALNAC3, ST8SIA3, STAB2, STARD9, STAT2, STIL, STIM2, STK31, STMN3, STOM, STOML3, STOX1, SUSD4, SWI5, SWT1, SYDE2, SYNE1, SYNE2, SYNJ1, SYT10, SYT16, SYT4, SYT7, TAAR2, TAF1L, TAF6L, TAOK3, TARS3, TAS2R1, TAS2R16, TAS2R30, TAS2R31, TASP1, TBC1D22B, TBC1D2B, TBC1D8B, TBL1XR1, TBX21, TBX22, TBX3, TBX6, TCF25, TCHHL1, TCTN2, TCTN3, TDRD9, TEK, TELO2, TENM2, TENT4A, TET3, TEX15, TFAP2B, TGDS, TGM2, TGM3, THAP6, THOC2, THOC5, THRAP3, THY1, TIAM2, TICAM1, TIGAR, TIPARP, TLK2, TLR3, TLR5, TMC2, TMED1, TMEFF1, TMEM117, TMEM127, TMEM131L, TMEM132B, TMEM135, TMEM143, TMEM163, TMEM200A, TMEM200C, TMEM248, TMEM259, TMPRSS13, TMPRSS15, TMPRSS7, TMTC1, TNFAIP6, TNFSF13, TNFSF13B, TNN, TNPO2, TNS3, TNXB, TOGARAM1, TOMM70, TOPBP1, TOR3A, TOX2, TP53, TP53I11, TP53TG3D, TPCN1, TPCN2, TRAF5, TRAK2, TRANK1, TRAPPC2B, TRAPPC8, TRERF1, TRIM10, TRIM41, TRIM6-TRIM34, TRIM60, TRIM64B, TRIM71, TRIM77, TRIML1, TRIP6, TRMT1, TRMT10A, TRPC3, TRPC7, TRPM7, TRPS1, TRPV5, TRRAP, TSBP1, TSEN34, TSHZ3, TSLIG3A, TSNARE1, TSPAN17, TSPO2, TSPOAP1, TSR1, TTC14, TTC28, TTLL6, TTN, TVP23C, TXK, TXNDC5, TYRP1, TYW2, UBAP2L, UBE2E1, UBE2O, UBFD1, UBN2, UBR4, UFL1, ULK3, UNC80, URB1, USH2A, USO1, USP14, USP17L10, USP17L18, USP26, USP33, USP34, UTP25, UTRN, UTS2, VARS1, VASH1, VIRMA, VLDLR, VN1R4, VPS13A, VPS41, VPS8, VTA1, VWA3A, VWA8, VWC2L, VWF, WAS, WDFY3, WDHD1, WDR17, WDR19, WDR20, WDR36, WDR44, WIF1, WNT5B, WNT8A, WWC2, WWC3, XAGE5, XIRP2, XPNPEP3, XPO4, XPO6, XYLT1, YIPF7, YWHAG, YY2, ZBTB10, ZBTB18, ZBTB33, ZBTB4, ZBTB49, ZBTB7C, ZC3H12B, ZC3H14, ZC3H18, ZFAT, ZFHX4, ZFP14, ZFYVE16, ZIC2, ZIC3, ZMYND11, ZMYND8, ZNF165, ZNF184, ZNF185, ZNF208, ZNF215, ZNF248, ZNF281, ZNF285, ZNF304, ZNF362, ZNF397, ZNF439, ZNF454, ZNF461, ZNF469, ZNF479, ZNF492, ZNF493, ZNF521, ZNF532, ZNF543, ZNF568, ZNF584, ZNF585A, ZNF596, ZNF600, ZNF660, ZNF676, ZNF688, ZNF729, ZNF730, ZNF773, ZNF800, ZNF804B, ZNF81, ZNF816, ZNF827, ZNF831, ZNF99, ZNFX1, ZSCAN10, ZSCAN25, ZSCAN5B, ZWINT
Column: 41467_2019_11867_MOESM4_ESM.xlsx-LCO_Early_Late_5samples_WES_maf-Gene
Caption: study are available from the corresponding author upon request. The source data underlying Figs. **3**  Source Data

Paper: PMC6728380 (part 1 of 2)
